Paper: PMC13668626 (part 2 of 2)
Source: Rummagene, which extracts columns of genes from supplementary tables. Genes are given as human symbols even where the study used another organism, and not in the table's order.

Column: jci-136-204909-s141.xlsx-Fig_S2J-Mye_markers_Marker_Genes
Genes (1911): ETV5 ARFGEF1 FNBP1 PLEKHA5 SEC62 TFRC ECT2 RASAL2 NUF2 RERE RNF149 CDC42BPA CHD9 PSMG2 NSD2 LARGE1 ZDHHC20 POLR2J3 AFG1L ZNF618 UBP1 CYTH4 STARD9 HMGN2 TBC1D22A FOXO3 RHOQ EIF4E SLC36A1 MRC1 DMXL2 SMC3 MB21D2 CAMK1D RECQL BNC2 PLEKHA2 CERS6 CHD7 ENG MTMR12 LIN52 MPPED2 CYRIA LSM8 GBE1 ANKIB1 KNTC1 PDLIM5 SKA2 COG4 ATP2B1 BICD1 CIRBP TPK1 RABL6 CTSL PBX3 GALNT10 PLXDC2 PELI2 DTNA PIK3AP1 GARNL3 GTSE1 DOCK2 SPRED1 CD99 SMC4 WDFY1 UGCG HMGXB4 SKIL GGA1 CEP295 TBCD XYLT1 RUSC2 UBA3 ZNF516 SPRED2 UBE2L3 MAMDC2 ARHGEF10L DENND1A LRRC8C TNS1 CTDSPL2 EXOC6 RELL1 VWA8 LBR ZMYM1 KYNU FER CLIP1 PAPOLG CAPN2 GSTO1 ZGRF1 PDS5B KIAA0586 NRIP1 ARHGAP26 ACTG1 SNX29 BAZ1B CSGALNACT2 MT-CO2 SH3KBP1 MFHAS1 PPP3R1 TRA2B ATOSA RAB10 PER3 DOCK10 RASGRP3 HIVEP1 TUBGCP3 MAPK1 HM13 ARRDC3 RASSF3 ZDHHC21 AP2A2 DYNC1H1 GLIS3 TCAP B4GALT5 FBXL5 RASGEF1B LONP2 PCMT1 NCOA2 ADGRE2 UQCC5 RUNX2 MS4A6A CCDC149 GPNMB ABHD3 IL6ST TBC1D16 AUTS2 ATP2A2 TMEM87A HLA-DQA1 NCF2 MAF SEPTIN7 SNX30 KLHL5 CYFIP1 CHD1 TMEM170B BCKDHB BARD1 MAT2A RHEB NEDD1 ITM2B ZFP36L2 NABP1 STAT6 KIF5B MAP4K4 MAN1A1 PARP4 PRIMPOL KIF2C DCAF7 SYTL3 SSBP2 PHF20 IPO11 REEP3 ATF7 RPS6KA2 GNA12 MT-CO3 SULF2 ALCAM IRAK3 GNG2 STK38 COA1 TXNIP IQGAP2 KIAA1328 FOXN2 CCSER1 ZEB1 HLA-DRB1 CNOT10 FKBP5 ST3GAL1 TUT7 SEPTIN11 ANO6 CEP43 NFX1 AGGF1 FMN1 LYVE1 SNX2 NCAPD3 KIF4A TPM4 MAP4 ANTXR2 TTC19 WSB1 MSN RHOA NUP54 CD55 NUP85 DAGLB NLRP3 LPXN HLA-DPA1 MAP3K3 F13A1 FAM168A PTMA STK38L MEIKIN GLIPR1 LRCH1 BBX CMKLR1 GDI2 NUMB S100A4 EAF2 NECTIN2 HMGB2 RCAN1 KCNK13 KIF18B TPRG1 MERTK FOS ADAM9 PLTP HK1 CPVL GNA13 MRPS21 ATF7IP2 RASA3 ALDH2 RNASET2 AGO4 LNPK NPLOC4 SLC44A1 DDB2 SCMH1 GAS6 XKR6 UBE2F ATRN AFTPH MAPK14 DCAF12 NLK NEDD4 DNAJC1 HP1BP3 AFG2A SUPT3H JADE1 CLIC4 MYCBP2 DENND5A IQGAP3 HNRNPA3 STIL BCL2 GNB4 MELK CDK14 SUZ12 RPS9 HLA-E ARMC2 YWHAQ NEMP1 RALGAPA2 VCAN LAIR1 HLA-DRA CEP290 TRERF1 EFR3A H3-3A TMEM87B REL RABGAP1L TIAM1 DIAPH3 FYB1 MRTFB DPY19L4 STK32B RASSF4 DOT1L PARVG MKNK1 SLC25A43 VIM MAPK1IP1L SERPINB6 CNBP SARAF KATNIP CENPC CRADD PACS1 MOB1B ARHGEF40 HLA-DMB PHC2 CERS5 CCDC141 PHF20L1 RALY PPP3CB FIRRM MT-CO1 CEP112 PPP2R5C MBNL2 RFX2 ASCC3 PECAM1 NHSL1 FOXM1 GLIPR2 TSPAN14 HIF1A BLNK PRELID2 STAT5B EYA3 SLC25A24 RARS1 ELMOD3 GPR155 FAF1 OSBPL8 MAML2 SLC30A9 DESI2 MYH7 OSBPL11 STK4 INSR PABPC1 SPG21 ODF2 RCBTB2 KCTD20 PTP4A2 NCOA7 MCUB ZNF609 DNAJC5 TNFAIP2 ATL3 TMEM71 VAV3 MACF1 NUP205 MED14 ATXN2L SF3B3 LPGAT1 MARCHF3 NAALADL2 MOB4 TANC2 MSRA LIN9 MAFB SUPT16H MT-ATP6 EMILIN2 ORMDL1 SASH1 UGGT1 NUP88 C2CD5 TCIRG1 MAP4K5 ANKRD28 PDE3B WASF2 MNDA ARHGAP12 PSTPIP2 MDFIC UBAP2 C9orf85 MTBP FGL2 WLS HELLS SRGAP2C PAFAH1B2 ID2 GLUL DEPDC1B VPS13A PRPSAP1 RANBP9 GRB2 SLF2 RNH1 TMEM117 IL4R CCSER2 RAD54L2 NFAT5 RTTN TPM3 GAB2 ST3GAL3 AKNA SPATS2 SLC22A15 ZNF407 GIT2 KPNA2 ZNF367 GLCCI1 SLC11A2 SCAI NPTN SLC25A25 PPM1L PIK3C2A SECISBP2 PRR11 DIAPH2 UBE2D2 PKP4 KBTBD2 KLHL24 RAB8B FANCI IQCB1 BNIP3L HNRNPA2B1 SORL1 HSD17B11 TAPBP UTY ACAP2 PRR14L CCDC12 ZNF708 MORF4L2 APBB1IP LAPTM5 PDE8A FRMD4B CNOT1 MPRIP UBA2 PTPRE POU2F1 UBE2R2 KIF13A FMNL2 BTG1 SEC22A MAST2 IL17RA GLG1 CLN8 FARP1 PCSK7 NDC1 ACVR2A EEA1 ARHGAP17 MAP3K2 CEP170 UST CD109 TEX2 STAM2 RGS10 RRM2 TIMP2 SLC25A40 TBL1XR1 FPR3 LILRB5 APLP2 SEPTIN9 BPTF DDX60L SLC38A2 RPS6KA3 DIP2B CHST15 PSME4 DOCK5 ZBTB38 WWOX FAM117B HSP90B1 RBFOX2 ROCK1 MYO1F REEP5 FAM111A PHLPP1 MT-ND4 KLF9 CCDC57 YIPF4 UBE2Q2 ARID5B ANAPC5 METTL4 MARK2 PPP1CB TPD52L2 MTHFD1L SNCA CDCA2 MCMBP NRP1 OS9 KATNAL1 FGD6 FN1 ZCCHC2 TNFRSF11A USP32 RHBDF2 POGZ NSUN6 IL10RB SRGAP1 MAP3K5 SEL1L3 UBAP1 TBC1D4 SRGN CAST SESN1 DGKH FGD4 UACA TMBIM6 DERA INTS7 ZNF718 SLC36A4 FRY FANCM CTNNB1 ATF6 ATP13A3 BLVRB BANP SDK1 SLC8A1 TTLL5 ATP11A EML4 CCDC14 RNASE1 PPFIBP2 CLIP2 NFATC2 SRGAP2 MICAL2 S100PBP LIMS1 CENPI PARP1 CENPE SMURF2 TAOK3 EIF4G3 OTULIN ANXA1 CAB39 NSD3 KDM2B FCHSD2 DOCK8 PRKCE NIBAN1 ZNF43 ZNF100 BUB3 MT-ND3 NUMA1 ZMIZ1 CD36 ZNF611 CASP2 CYB5B SLMAP ATP6V1E1 SH3PXD2B SHCBP1 REV3L ME1 NONO ITPKB AP1B1 ZNF704 R3HDM1 FAM20A PLEC STK17B GPATCH2 MCU GPATCH8 SRSF10 ZNF106 CENPK SOD2 SNX13 FAM107B SELENOP TMTC2 MASTL TTC7A CEP89 RACGAP1 ANLN RAD51B SLC39A9 LPCAT2 FARP2 POT1 GPHN ADAM10 SNX8 CEP162 BBS9 P2RX4 NUCKS1 CRTC3 PLCB1 HNRNPR CNTRL CSTF3 ZBTB20 PLXNA2 TCF7L2 CKAP2 RNGTT PDE7A RAD18 MBP MAP3K20 MEGF9 MAP3K1 ELL2 CNOT6L NAV2 RBBP4 IFNGR1 NPC1 SPIRE1 AFF4 SIRPB2 FYN SIMC1 CAND1 RFC3 IRS2 LDLRAD3 PUM3 AKR1A1 CDC14A CAPZB HIVEP3 CTCF LASP1 MICAL3 NCAPG2 ETV6 DSE ERI2 SERINC5 CBX5 H3-3B MYO1D EZH2 OSTF1 FLOT1 NUP160 SLC25A37 ANAPC7 UBXN2B PDGFC TNFRSF1A SPECC1L PHACTR4 ADAM28 UPF3A PPP1R21 IFNAR1 TNFRSF1B PTK2B CEP57 SRPK2 CSF2RA RBM4 AAMDC B3GNT5 ASAP1 SPOPL LGMN TBC1D12 KATNBL1 EIF3D KLHL6 LRRK2 DST PELI1 HDLBP MKI67 NBEAL1 MIS18BP1 HNRNPD GFPT1 MILR1 SLF1 ENOX2 DENND1B MICU1 ARAP1 IQSEC2 SLC43A3 ASXL1 ITGA4 TADA2A BTBD7 OXR1 DDX5 NCOA1 CEP85 APH1B RTCA ANKRD26 THRB ABHD12 NLRP1 JAZF1 TESK2 ZFP91 LY86 MAP3K4 TYROBP ZNFX1 CRK MAU2 TCF12 CRYZL1 TRPS1 MTFR1 GATAD2A AP1S2 MAPKAP1 HSPD1 ACTN4 NFKBID PTBP1 PLEK MAML3 CD163L1 MCL1 WDPCP ARL15 ANP32B NAGK TEC SH3TC1 CSNK1G1 EPB41L1 CTSB RASSF1 ITGAM CHST11 RBMX IKZF1 SLX4IP CUEDC1 ELMO1 CMPK1 KIF1B NBEA ACADM QSER1 ERGIC1 TSC22D1 ARGLU1 RFTN1 ABCA6 GNAI2 CANX MT-CYB ARHGEF2 PTPN2 CORO1C STIM2 ITGB3BP PKM WWC2 GPATCH2L NPL LARP1B TRNAU1AP ARHGAP5 TCP11L1 FGD3 PDE4B DOP1B BUB1B BLM DENND4C SPATS2L FLVCR2 SNX6 FOXP1 P2RY14 PILRB IL6R GRK3 LTAP1 TBC1D14 VCP EFL1 TRIM24 MAPK6 SCLT1 HNRNPDL CEP192 IP6K2 CDCA8 RNF168 PIP4K2A TNRC6B DDX39A DEPDC5 ABR PHTF2 TRIO UGGT2 SFMBT1 CEBPD NOP58 UPF2 VAC14 QTMAN PIK3CB MBNL1 INPP4A TAF3 GATAD2B IFT80 NCEH1 PEAK1 HMMR ARPC1B KIFC3 WIPF2 GBF1 GGA3 CREB5 BRCA1 FRMD4A TUBB6 DTNB BRCA2 MGAT5 CSF1R POU2F2 TM2D1 GON4L VPS53 C6orf89 UVRAG NAA50 TSC22D3 ITGB2 CMIP KDM2A NFIC FERMT3 CEMIP2 ELOVL5 FMNL1 FMNL3 KLF7 COPB2 VPS26C SPG11 EFCAB11 ZNRF2 DCP2 SHTN1 PMP22 SLC22A23 EPB41L2 ENO1 NUSAP1 HECTD2 PDPR PTPN1 HLA-B EEIG2 TRIOBP ITGA9 PRC1 ATP10A MTCH1 ADAP2 ATR SH3BP2 EDA H2AZ2 SLC11A1 WIPF1 ZNF438 MS4A4A PPME1 BCAP29 SRGAP2B ARHGEF3 R3HDM2 CKLF CDK6 ARHGAP24 DGCR8 NPC2 ROCK2 DISP1 PICALM GSTCD HDAC7 TET2 RNF169 TTF2 TFG SYK CD83 RPS6KA5 INPP5B CASK AUH CYTH3 CSE1L DLGAP4 PIK3R1 ARHGAP35 RBMS3 STRN PDK4 CPM ACSL4 CIP2A ATP6V1C1 SORT1 TLE4 TBC1D31 CAP1 DNAJC7 G2E3 CEP152 ACTA1 PRKCB EXOC6B MROH1 ZCCHC7 TMSB4X OSBPL1A DAPK1 BUB1 TOP2A TRIM37 C1QA CENPF BRIP1 PHF21A RNF19A CIT SLC16A10 SLCO3A1 MRPS27 SELENOF SMARCA2 GPD2 ARF1 ANKH PALLD CRYAB HPCAL1 WDR26 MSI2 NFIA SCARB2 SLA RFC1 ARHGAP19 RBMS1 KIF2A DNA2 SREBF2 PPHLN1 CYTH1 TRIM13 SUCO PMM2 ZFP36L1 SMAP2 RAP1GAP2 TPX2 GAS2L3 CCDC144A TLR4 FANCL CBX3 GOLGA4 MTOR GALM FANCA GALNT2 ARPC1A LCP2 CDC123 WDR11 EPS15 CEP128 CASS4 ASH2L KIF14 AFF3 CIITA OSBPL9 ARHGAP25 ACVR1 GK IGSF21 TAF15 CACNA2D3 FILIP1L ANKS1A HLCS PPP1R12B PLAUR SMC1A CCDC170 EGLN1 ILRUN ST6GALNAC3 UBE2E3 ZMYND11 PKP2 GOLIM4 MTA3 SAMHD1 STARD13 MS4A4E CDK1 DYNLT1 MAP2K1 P2RX7 RRM1 PALM2AKAP2 DIAPH1 RAB31 APP SPTLC3 PRKN MAP3K14 MTCL2 MTUS1 NDUFS1 TTC39C MSH3 RABGAP1 CTSZ APBA1 DPYD ARL6IP4 CAMSAP1 ITSN1 PLEKHO1 FUS PSMD14 CDCP1 ZNF430 TNFSF13B CCNI YTHDC2 PCNX1 PPP2R3C APPL2 ACTR10 UBASH3B RNF150 KCNAB2 ASPM ST8SIA4 TUT4 IBTK NDC80 PARN VKORC1L1 PIKFYVE LIMK2 ITGAX EFTUD2 PSEN1 COTL1 UBA6 CHKA KDM4B SMG7 CHMP4B TOPBP1 C21orf58 NT5C2 KIF22 LATS1 WDFY3 FAM76B LCORL TBCA ARIH2 STAT2 PIGL ZDHHC7 HS2ST1 ARHGAP10 CEP78 RSRC1 DYSF EXT1 CSF3R CPEB4 SLC38A10 ADAM17 GAB1 FAF2 HMGN1 SLC9D1 CTSS TCAIM ARL6IP6 RABGEF1 HCK TRIM22 CALM2 TNFAIP8 PSAP KNL1 IPO9 KIF11 AGFG1 PFKFB3 COX20 BAZ1A WDFY2 TACC3 SIGLEC1 PSD3 ARHGDIB CTTNBP2NL FANCC CTTNBP2 CEP135 ARPP19 CHMP3 MAGI3 PHACTR2 SLC41A2 EVL PLCG2 LYN CCDC88A MYO9B TENT4A ARAP2 MYL2 TAF2 GPRIN3 HLA-C DENND4B CREBZF SCN9A CRYBG1 STAG1 NMT1 PCNX4 CCND3 APAF1 NIN GFOD1 SNX3 SNX5 PTPRM MTIF3 UCHL5 AHCYL2 MED15 FANCD2 ZNF710 RAD21 ENOSF1 NFKBIZ STK3 DNAAF9 ARHGAP18 TMEM106A EIF2S2 TNFRSF21 CDC27 DCBLD2 NFATC3 TMEM131L CCDC18 DES SLC39A11 SNTB2 HIPK2 PBRM1 PRKAR1A VRK1 ELL ITPR1 HJURP NUP50 PRKD3 AOPEP MYO5A CUL1 LMNB1 TUBA1B ZEB2 TMCC1 DHRS7B CASP8 SPPL2A RNF144B LDAH KCNMA1 SSH2 KHDRBS1 IRAG2 ACTB HNMT ARHGAP21 MAPKAPK2 CBLB SUGP2 ZNF680 IPO7 DEK RAD51AP1 LYST VCL ANKRD36B SPI1 DNMT1 HMGB1 FLNA DAP3 ZNF592 MT-ND5 USP15 CLSPN HADHA MMS22L NFKB1 AGO2 ITPR2 RUNX1 HECTD4 ZNF83 TDP1 CD74 ZNF804A LRRFIP2 ARHGAP4 FNIP2 USP37 COMMD10 NCOA3 TUBA1C PDE4D CLOCK FAM53B RGL1 CGGBP1 ABHD2 MTCH2 EEF2K CSGALNACT1 CGAS SPTAN1 CREBRF SH3BP5 FTL LMBRD1 RDX ATP2C1 MT-ND1 SCAPER MBD2 SOX5 NAV1 BCAR3 PARVB NVL MYH9 ILK DENND3 NCK2 ATP2B4 KLF6 PDE7B NSMAF TBC1D8 FOXK2 AURKB PIAS2 CRLF3 NCKAP5 CRCP TMEM51 RSU1 CENPU TOP6BL SMG6 WASHC3 MYOF ZSWIM6 FGR CLEC12A OXSR1 FAM135A PARP9 ARHGAP22 PGP CSTPP1 ALOX5 ATP6V0A1 ST3GAL5 PID1 AOAH SLCO2B1 CBFB GSN EIF2A GSAP ADSS2 ATP6V1H PI4K2B HGSNAT POLD4 TRIM38 YJU2B CLTC RNF34 VPS29 ZNF644 IQGAP1 MSR1 XRCC4 ITGAV TMCC3 ARSB MITF MVB12B SYNE1 ZDHHC14 SLC31A1 CMSS1 ZCCHC8 AGAP1 ATAD2B EIF3A ADD3 INPP5D SEC14L1 CSPP1 KANSL3 TPCN1 NASP MS4A7 EPS8 ZNF107 CPNE8 FRS2 HNRNPLL E2F3 TRAK2 HADHB NDE1 RAB20 KIF20B CDC25C PLSCR1 PPM1B ITGB1 GPR107 MBOAT1 RAB27A ANKRD13D LCLAT1 ABI1 NEK6 TTF1 TCF4 S100A11 PRKX SBNO1 ZFAND5 RBM47 IFI44 PTGES3 SEMA4D CPAP BCL2L13 CPPED1 PTPRC ABL1 DYNC1LI2 SGK3 AMD1 SIRT1 IKBIP SSBP3 SGO2 MTSS1 PLXNC1 ZNF33A DOCK1 ARHGAP11B TBL1X HEATR5B PIGF SUN2 CEP57L1 GPCPD1 RBL1 IMMT USP53 FBXL20 PTPN9 GPR137B INTS4 SMC6 USP36 GEN1 OGFRL1 ZC3H12C SLC12A6 RBM5 DRAM1 TXNRD1 GRN RAP2A NOTCH2 ENTPD1 XPO1 SIL1 ZNF654 DDX50 ATG7 STK10 DOCK11 SPP1 JARID2 FCHO2 SGMS1 LMO4 XIRP2 PIP5K1A FTH1 TNPO3 ANAPC10 SMC2 ARL17B USP3 CHTOP CTSC CYBA SANBR SF1 RNF24 ARHGAP27 CHPT1 ABCA1 FHIT CUX1 ARHGEF12 SMURF1 ULK4 KIF13B PAPSS2 VSIR DGKD CREM AGPS BTBD1 NCAPD2 ANAPC16 CD44 MARCKS NDUFAF6 BTAF1 HDGFL3 TAF1B LIN54 RGS12 UBN1 FCN1 PKNOX1 GALNT11 DLG1 INTS9 RAB1A ARHGAP11A MMS19 PILRA PRKAG2 FCGRT SDC2 KDM7A UNK ANKRD44 TMEM59 NFATC2IP KMT2E DECR1 PCNT SDCBP RAPGEF1 HCLS1 CCDC91 AHI1 RBPJ NUP42 VPS13C ERI1 HLA-DPB1 WWP2 A2M TPM1 CHSY1 COLGALT1 ANXA4 SLC38A6 ANKRD36 CKAP5 GGA2 PARPBP GAS7 TASP1 DISC1 NRP2 CASP8AP2 ETS2 NHLRC3 IL15 ATP6V1B2 CBL XIAP ATP6V0B EEF1AKMT2 LRP1 AGTPBP1 FUT8 CELF2 ARL17A POLQ RGS2 USP12 VSIG4 PRKCA RNPS1 TMEM245 RTN1 MDM2 RAC1 ATAD2 GRAMD4 EHBP1L1 SLC43A2 BCAT1 LIMD1 ATP8B4 ARHGAP6 HNRNPH1 SERTAD2 YWHAE ZNF267 TRPM2 DIP2C PKD2 NUDT5 ALPK1 LCP1 CALU TRIR CREB3L2 SRSF2 COLEC12 MADD DRC8 ZCCHC10 VOPP1 ARPC3 PIK3CD MFSD1 DAAM1 PPTC7 CYBB CR1 MYO19 TBC1D1 FOCAD ZFHX3 CAMK2D PCYT1A WDR41 SPC25 PAK1 LYZ G3BP1 GLMN ALMS1 SMG1 ACTN1 KMT5B KIAA0930 PALD1 HPS3 SYNE2 C2CD3 CD163 EIF4E2 VASH1 SGMS2 UBXN2A IFNGR2 MAP4K3 FAM13A WWP1 SLC71A2 ANXA2 ARHGEF11 PIK3CG APOLD1 TMPO B2M COMMD1 CD58 IGF2R PRKDC BTBD9 RHOBTB3 FKBP15 CMC2 TTC7B PTPRJ SH3RF3 ACSL3 ANKRD36C ASXL2 ADK OSBPL3 ATF7IP HYCC1 METTL15 EIF2AK4 TFCP2 FBXO38 IL13RA1 GPSM2 SAE1 BACH1 ZNF431 ARHGAP31 TYMP P4HA1 PCM1 ARRB2 STK39 ATP1B3 TSHZ3 SUSD1 SAMSN1 PDIA3 CKAP2L ST3GAL2 MAN2A1 GNS NCAPG ARHGAP15 PSMD1 KIF16B VDAC3 PPIL2 SSH1 KIFC1 IL10RA LYPLAL1 SLC20A1 IL2RA ESF1 TAOK1 FNDC3B NUP107 LAT2 TBC1D15 PER1 CD84 PLXND1 GPR34 AAK1 PHACTR1 ACTR3 ABCC1 TTC28 HAVCR2 PPARG MPHOSPH9 NEDD9 CSNK2A1 CRLS1 PRORP KHDRBS2 RASSF2 MOSMO SIRPA MSH5 CRYL1 SH3PXD2A ODR4 GMFG ACTC1 PAPSS1 NAA25 RIC1 KIF23 ACYP2 TSLIG1 PRIM2 RRBP1 LARP4 DCLRE1C KPNB1 AP4E1 PLD1 SMC5 CCDC82 DOCK7 ST6GAL1 CCNF AKAP13 PCBD2 CDK19 PTK2 SHLD2 LDLRAD4 PAN3 IFNAR2 TLR2 CABIN1 BMP2K TCF20 SH3RF1 NNT ADA2 OGDH PRKCH NEIL3 EMB ATG16L2 EIF2B3 TRAF3 C6orf62 ST3GAL6 ITGB5 CLEC7A MYO1E WNK1 CYRIB PITPNA DTL CD86 MARCHF1 CARMIL1 SNX24 STON2 MAP3K8 VMP1 SMCHD1 PHTF1 POLA1 MT-ND2 SNX27 CEP350 SIK3 MALT1 RFWD3 ARRB1 HERPUD1 NSMCE2 MTPN SP3 EEPD1 CEP83 PSMB7 CCNH TGFBR1 CNTLN ESPL1 KIF15 CAPN7 IARS1 DGKZ SIPA1L1 RAP1GDS1 MRE11 RTN3 STAB1 TNS3 POC1B PTEN CPSF6 NFYC L3MBTL4 SHMT1 POLD3 MDM4 TAF1D CCM2 ZNF652 PSMA1 SLC2A13 SGK1 NUP93 HDAC9 ZRANB3 DEPTOR LYPLA1 HIVEP2 MGME1 BLTP3A BCL2L1 ADCY7 MYBL1 CHEK2 S100Z PTPN22 UEVLD LHFPL2 SPECC1 CENPP PRMT2 HLA-A TYW1B ZNF700 VAV1 IWS1 ANP32A PLEKHA1 PITPNC1 VAPB GCNT1 RUBCNL ZFYVE26 DAB2 JAML FGD2 SLC1A3 SLC9A9 TBC1D9 PACSIN2 SFMBT2 MTMR3 ACSL1 ASPH CDK5RAP2 ULK2 ATAD5 TRPM7 RAB28 FCGR2A CACUL1 RALA ARID1A ZC2HC1A
